Paper: PMC10245467 (part 2 of 4)
Source: Rummagene, which extracts columns of genes from supplementary tables. Genes are given as human symbols even where the study used another organism, and not in the table's order.

Column: mmc3.pdf-71-SBNO2
Genes (51): AARSD1 APOBR ARL6 BTG1 C19orf53 CCT8 CDK2AP1 CHD4 DCAF7 DENND1B DYNC1I2 EYS FCMR FRMPD4 GNL1 H4C12 IL36B ITK KDM2A LCE3B LRCH4 LTAP1 MCCC2 MOB4 MRC1 MTMR10 NENF OR2B11 OR5V1 PCBP4 PLPP2 PNISR PPP1R3G PURB RASEF RBM33 RNF13 RPRML SAFB SEPTIN11 SIGLEC8 SMARCD2 SPC24 STIM1 THBS4 TMF1 TPRA1 TRAF3 XCR1 ZNF672 ZNF740

Column: mmc3.pdf-72-BEST4
Genes (51): ADAM2 ADAM21 ANP32A ANXA3 AXIN2 BHLHA15 C8orf58 CAMSAP2 CCDC13 CD8A DELE1 DENND1C DNAAF11 EIF4E2 ESF1 FAAP24 GIPC3 GRINA H2BC13 HDAC5 HDHD2 HIF3A IL1RN IL20RB IRF1 KATNA1 MAP3K8 MITD1 MOSPD3 MYEOV NAA10 NBEAL2 NMI PNPLA1 RAB21 RAB42 RALGAPB RECQL5 SGMS1 SKI SMR3B SNAP47 SPAG16 SPHK1 SPSB3 SVIL TENT2 TFPI TOR1A TRMO TTLL9

Column: mmc3.pdf-73-BTBD10
Genes (50): ACIN1 ACTN4 ADGRL2 ANKRD44 AP4S1 BATF2 CAPRIN1 CARD8 CEBPZ CLIP3 COLEC10 DDX51 DIRAS1 EP300 ESYT1 FASTKD4 FBN2 FCGBP GAP43 GEMIN8 GM2A GOLGA8N GPR52 HLA-F IFI44L ITSN2 KIF18B LGALS2 MLIP NKD1 NPTN OST4 PACS2 POLA1 PRICKLE2 PRKCH PRORP PTPN7 RETREG1 RTL8A SARS2 SLC12A1 SLC22A10 SLC25A35 SLC30A5 SSX5 TMEM208 TMEM250 TPM4 UBE3D

Column: mmc3.pdf-74-PIMREG
Genes (51): ACSS2 ADAMTSL2 ADCY7 AIMP1 ANKRD12 ANXA5 APBB3 ARL6IP5 ARLN BCAR1 BRWD3 CAMK1 CCNG1 CCNT2 CREB3L2 CYP27C1 DMPK DSG4 ERVV-1 GANAB GDF7 GPR31 GRIK1 HOXA9 IKBKG KCNK13 KMT2E LRP5 LUZP2 LYPD6B MMP20 NOL9 PANK2 PBRM1 RNF103 SH3TC2 SLC9C1 SLCO3A1 SMIM29 SMOC2 SPEF2 SPG7 SPP2 TACO1 TMEM14A TMPRSS11A TSPAN6 UCHL3 VARS1 VOPP1 VPS26C

Column: mmc3.pdf-75-SMIM3
Genes (51): ACBD5 ACSM5 AKAP5 ALMS1 ASPG BCAP31 CA10 CAPSL CCNL1 CD2 CHGB CRELD2 CYGB DAPP1 DDX5 DDX60 DPEP2 ERO1A FAM162A FBXO28 FGFR2 GNG4 HBA2 IFITM10 JADE2 KCNK15 KCNN4 MAGEB6 MAN1C1 MAP2K2 MAP3K6 MBL2 MC5R MDP1 MED23 MYO18A PPP1R3F PRAMEF17 RARA REG3G SEMA4G SLC9A2 SON SORBS2 SPIDR STMN3 TAS2R50 TEAD1 ULK1 WDR73 ZNF326

Column: mmc3.pdf-76-H2AC13
Genes (51): AKR1A1 AKR1C2 APCDD1L B3GAT3 BCL2L12 CAPS CBX7 CDC42BPB CERKL COG1 CYP4V2 EGR1 ENTREP3 ETFB FAM3D FBXW10 FBXW4 FPGS FPR1 HDC HECTD4 HFE HRAS HS3ST5 IFIT5 IL18BP KLF5 NCAPD2 OCIAD1 ORAI1 PDP2 PEX16 PFKL PHF14 POMT1 PSMB8 PTTG2 ROGDI SCMH1 SDC3 SEPTIN1 SH3PXD2B SLC39A6 SLC5A6 SOD2 TMEM218 TSEN34 TXNDC8 WBP2 XAGE5 ZNF835

Column: mmc3.pdf-77-SH2D3C
Genes (51): ABCD4 ADAP2 APOBEC3B BAG3 CMTM1 ECHDC1 ESCO1 FCRL1 GGT1 GPBP1 GRIA3 GTF2E2 HAPSTR1 IFIT1 IFT140 IL2RB IPO7 KCNJ9 KCNMB2 KRTAP15-1 LRFN2 LRP1 MANEAL MLKL MUC5B OR13C5 OXCT2 P2RX5 PCDH17 PLPP6 RADIL RANBP10 RMP64 RTP2 RTP3 S100B SH2B1 SIAH3 SLC27A2 SNX32 STK17A TCF7 TMT1B TNFRSF11B TSPAN2 TTPA UBR3 ZFAND2A ZNF224 ZNF589 ZNF621

Column: mmc3.pdf-78-ADGRG7
Genes (50): BCDIN3D CAPN2 COMMD1 CSK CTXN3 CUEDC1 CYP4A22 DAPK2 DCPH1 DMRTA1 DNASE1L1 DNPEP EMX1 ERLEC1 FAM234A FAU GNPDA2 GPATCH8 GPS2 HID1 HNRNPA3 IFITM1 IRX2 KPNA1 KRT15 LGALSL LIX1L MAS1 MTREX MYT1 NQO2 OR4Q3 PCNA PDLIM5 PIGN POGZ PPIH PPP1R14B PTP4A3 RIBC1 RUSC2 SCARA3 SOX21 TAS1R3 TIMD4 TTI1 TXLNA UBB WIZ ZAP70

Column: mmc3.pdf-79-SKAP1
Genes (51): AIG1 ANAPC1 ANAPC4 CAPN1 CCDC184 CCDC59 CIAO2B CSNK1G2 DEFB115 DNAJB14 DNAJC16 ERBB2 FAXDC2 GPCPD1 H4C5 HECTD3 HLA-G HMOX1 IL17D LDHB LRRC24 LZTR1 MAD2L1BP MARCKSL1 MED12L MOGAT3 NEDD8 NKX6-2 NSMCE2 ORAI3 PARN PEX5 PGAP6 PLAT PPA2 PPHLN1 RBM44 RPS23 SLC35E4 SPA17 STT3A STX12 TDRD6 TECPR2 TEX261 TRAF5 TRIP11 TTC7B VTI1A WDR59 ZNF595

Column: mmc3.pdf-80-ZADH2
Genes (50): ABI3 APH1A BMP2K CEP250 CXCL5 DPPA4 EIF2S3 FGF14 FMO3 GABBR1 H2BC9 HMGCLL1 ITGAL KLHL3 MCPH1 MED26 MYF6 NUP62CL OAS3 OFD1 OIT3 OR11A1 PAFAH1B3 PCED1A PPIC PRKCB PTH1R RNF167 RPS24 SEPSECS SH3GL2 SLC10A5 SLC1A3 SORBS1 SPATS2 SSX2IP STYK1 TAF1D TLE1 TNFRSF8 TRIM8 TUBA3E TUBB2B UBA52 VPREB1 VPS52 YWHAZ ZNF461 ZNF540 ZNF628

Column: mmc3.pdf-81-MINDY1
Genes (51): APC C8orf48 CA7 CCDC200 DAD1 DIP2C EPOP FAT2 FBP2 FLRT3 FPGT GDI1 GTF2H5 GUCY2F HCFC1R1 IK KDM1B KLHL12 KRTAP5-6 LYPD2 MPEG1 MPO MRTO4 MT1F NAPG NDUFB1 NRDC NTMT1 PES1 PHF24 PNN PRICKLE4 PSMB3 RAN RBM17 RBP4 RCOR1 RNF208 RPA4 RSPO1 SEC23IP SLC20A1 SLC35E2B SLC4A1AP SLC9A6 SYF2 TMSB4Y TMTC2 TXLNG YLPM1 ZNF181

Column: mmc3.pdf-82-APBA3
Genes (51): ADAM23 AGR3 AMZ1 AP3M1 ARMCX3 ATXN7L3 BPNT2 CDKN2A CERS5 CFAP47 CNGA2 COQ9 DRC1 DRG1 EPC1 FBXW2 FERRY3 GATD3 GLUL HYAL1 IL1R2 KHSRP LRAT NABP1 NANS NECTIN2 NSMF OC90 OPHN1 PDSS2 PGF RAP1GAP RPAP3 RTF2 SIRPB2 SLAMF8 SLC7A5 SOX8 SPINK9 SPRYD4 SPTSSB SRGAP1 SSTR5 TIMM13 TMEM68 TMIGD2 TRAPPC13 UBE2O ZNF416 ZNF566 ZNF726

Column: mmc3.pdf-83-OR52B2
Genes (51): ACTR3B AHCYL2 AOX1 ATP2B2 C8orf89 CCDC181 CDK18 CDSN CNEP1R1 COL11A2 CSKMT CYP4Z1 DARS2 DNAJB12 DPYSL3 FSIP2 GABRE GID8 GNAI1 GPR152 GREM1 HARBI1 HDGF INPP4A INPPL1 ITGAD KDSR KRT80 LAGE3 MAMDC4 MARCHF7 MED11 MEMO1 MYO9A NTRK3 OR9Q2 PDE12 POTED PTPRF RBFA RIDA RNF224 RNF31 SEC31A SIPA1 SLC6A20 SNAP23 SSNA1 YAP1 ZNF227 ZNF484

Column: mmc3.pdf-84-TRAPPC5
Genes (51): ADCYAP1 ALDH7A1 ANAPC13 ASNS BRIX1 CCDC86 COG2 DDX50 DENND2B DISP3 EIF2S2 EXOSC6 GNRHR HIPK3 IKZF5 KCNK5 KCTD2 KMT2B KRT9 LDHC MAPK1IP1L MEOX2 MFNG MRPL23 MTFR1 NACA2 NMD3 NRN1 PAF1 PCGF3 PDZRN4 PIR POLG PPARA PRMT1 PSMC5 PUS7 PXDN RCN1 RNF125 RPS3A SLC40A1 SPOCK1 STOM SWAP70 THEMIS TNK1 UBE2M VILL WDR36 XAGE2

Column: mmc3.pdf-85-MAST3
Genes (51): ACTRT2 AMN ANGPT4 ARL4A ASF1A B4GALNT3 C19orf73 CAMSAP3 CLRN2 COPG1 DAZAP1 DDX3Y DEFB105A EIF3L EPDR1 ESRP2 GAGE1 GNB2 GSDMD HLTF HPX ISLR MESD METTL8 MYO6 NDUFAF5 NME8 OR13G1 PAPSS2 PCYOX1 PGAP2 PRDX5 RAD54L2 RIN1 RPL32 RXRA SOWAHC THOC6 TIGD5 TRIM55 TRMT10B TTBK2 TUBAL3 UHRF1 UTP4 UXS1 ZBTB26 ZNF410 ZNF506 ZNF526 ZNF541

Column: mmc3.pdf-86-FETUB
Genes (50): ANKRD45 APOA1 AQP11 ARFGAP3 ARHGAP4 ARHGEF25 ARSI ATIC ATP6V1H C2CD5 CACNG7 CARD11 CHD7 CNNM1 CUL4B EIF3H FCN2 FNIP1 GCK GLI1 HACL1 KEAP1 KRTAP19-6 LAS1L MALL MRC2 MTNR1A OCM OR13H1 OXR1 PLA2G10 PPARGC1A SARM1 SCAP SEC24D SLC15A4 SLC3A2 SLC49A3 SSR3 SUCLA2 TCIM TMEM37 TOMM34 TRIT1 TSSC4 U2AF1 XAF1 YIPF7 ZFP69B ZNF334

Column: mmc3.pdf-87-FBXW12
Genes (51): ABHD17A ADGRA2 ARID5B ART1 CA13 CACNG1 CDC42EP1 CHMP3 CLPB CPT2 DCBLD1 DDX53 DLD DPP6 EN2 ESRP1 EXOC5 EXOSC10 FAM220A FBXO2 FLNC FRK HTR3C KRT78 KYNU MCM9 MESP1 MKKS MOCS1 RCC1 RPP38 SCIMP SHPK SLC24A3 SNX12 SOHLH1 SPACDR SPCS1 SPMAP1 SUZ12 TAF1L TAS2R9 TLCD4 TRIM49D2 UPF2 USP8 VSIG1 YAE1 YBX2 ZNF641 ZNF664

Column: mmc3.pdf-88-U2AF1L4
Genes (50): B4GAT1 BEND6 BYSL C1QB C1QTNF1 CALB1 CKLF DEFB114 DUX5 ELF1 ELMOD2 EXOC3 FDCSP FLVCR1 FOXA1 GBP2 HEYL HMG20B HOMEZ IFIT1B MOB1B MRPL45 MSL1 NFATC2 OR6C1 PDGFD PDIA6 PIK3C2B PLPPR3 PTPRS QRSL1 RAB1B RPUSD2 SCD SCD5 SIGLECL1 SLC15A1 SLC51B SLFN12 SMU1 SPIN2A STRN SYCP1 TCHP TEX13C TIAL1 TMEM160 UBAC2 VSIG10 ZNF292

Column: mmc3.pdf-89-ZNF138
Genes (51): ADCY9 AKIRIN2 ATXN7 BAG4 BET1 C19orf25 C1QC CDK19 CFC1 CLEC1A COA1 CRLF3 DCTN1 DMRT1 EEIG1 FAM120B FAM131C GBE1 GGA2 GTF2H3 IBTK IRX5 LIAT1 LMCD1 MED20 MEI1 NAT8 NLRP5 NT5DC2 OR10G2 OR8U1 PKM PLA2G6 POLD4 POLR2H PPFIA2 PSMA4 RBM14 RNASET2 RNPC3 RPL26 TAS2R40 THOP1 THTPA TMEM161B TNFSF18 TYSND1 XCL1 ZBTB45 ZC3H11A ZNF558

Column: mmc3.pdf-90-SLC32A1
Genes (51): ABCC8 ACOT13 AFF2 AMMECR1L ANKZF1 APOF ARL16 CDC7 CFAP126 DRAXIN EXOSC4 F2 FBXO24 FCER1A FNDC5 GIMAP7 GPR4 HECW1 HLA-DQA2 HNRNPU IL22 ITPRID2 KLHL17 KRABD5 LCN1 LEPROT METTL9 MINK1 NUDT13 OLIG3 OR4N4 OR5H2 PDCD2 PPCS PTGDR2 RARRES2 RIGI RPL17 RUNX2 SIN3A SPIRE1 SUMO1 TFB1M TRAPPC9 TSPYL4 TTC4 TULP3 TXNDC15 VAT1L XAB2 ZFP69

Column: mmc3.pdf-91-DNAJC9
Genes (50): ASAH2B ATP1B2 BRPF3 CALY CENPB CHRM5 CNTRL DBH DPF3 DPY19L2 EOLA1 ERI3 FAAH FAM135A GAN GLG1 GSTA2 H2AC11 ISOC2 ITGA10 KANK1 KCNJ4 LMNA MAGEA4 MED9 MPP7 PCSK1N PHETA1 PPBP PPP1R12A PRR16 RNF217 RTRAF SACK1A SLC12A9 SLC35A1 SSU72 STMP1 TCEAL6 TFF1 TGOLN2 TLNRD1 TNFRSF13B TRMT112 TXN UGT2A3 VEZT WDR7 WDR82 WDTC1

Column: mmc3.pdf-92-SSBP3
Genes (50): ADH1A AMZ2 ANXA4 AP4B1 ASCC3 ATAD3A C3orf62 CAMTA2 CD52 CHIC1 CIZ1 EPHB1 FAM149B1 FAM236C GCLC GPATCH11 GUF1 HAPLN2 HOPX IDH3A KATNB1 KIAA0319L LDB2 LIPK LPGAT1 NSDHL OR51A7 OSBPL2 PITPNC1 PKNOX1 PRAMEF1 PRR4 PSMB6 PTMS RASL12 SELENOS SLC25A18 SRGAP3 SYT15 TAF2 TAP2 TCERG1L TMEM126B TNNT2 TRPC4AP TYW2 ZDHHC5 ZNF114 ZNF263 ZSCAN21

Column: mmc3.pdf-93-SLC25A17
Genes (49): ABCA9 ALDH1B1 ANKMY1 ANKRD36C ASGR2 C1orf226 CASP6 CCDC92 CDO1 CELF1 CNIH4 COPS6 CST7 FAM177A1 H4C2 HMGB2 HRG HS3ST6 IPO9 IQCE L3HYPDH L3MBTL1 LRRFIP2 MAJIN MAP4K1 MARK2 MBD2 MBNL2 MRPL47 MYH10 OR10H1 PRAG1 PSME4 PUS1 SHD SLC25A6 SLC30A10 STARD9 TFIP11 TJP1 TMEM167A TMEM245 TPSAB1 TRIAP1 ULK3 ZNF550 ZNF581 ZNF71 ZNF829

Column: mmc3.pdf-94-HPS3
Genes (51): C3orf49 CDC25B CDC27 CHRAC1 CNDP1 COPS4 COX11 CXorf65 EPB41L5 FLG2 FTCD GPRIN2 H2AC19 HIPK1 HOXA3 IL7R IRF2BP2 KIF20B LCT LY6E MARVELD3 MRPS23 MS4A7 PARP10 PDK2 PLSCR1 POLM PROS1 PTPN18 PTPN20 PTTG1IP RAB27A RALGAPA2 RBM4 RHCE RNF212 RPRD2 SLCO4A1 SMCO4 SRSF6 TMEM167B TMEM184C TRPV5 USP35 VASH2 WDR43 XPNPEP1 ZBTB17 ZC3H11D ZDHHC22 ZNF721

Column: mmc3.pdf-95-SPATA17
Genes (51): ACAP2 ADGRE1 ANAPC15 ATXN1 BAP1 C1QL3 CCT6A CD27 CISD3 CR2 CREG1 CXXC5 DHX32 ESYT2 FAM20B GARIN2 GLRX GRHPR INTS3 IRAK1BP1 KLF9 LIN7C LMBR1L MAP3K3 MAST2 METTL25 MGAT5 MIER3 MNT MUCL1 NRIP3 PRKDC RAB11A SAA2 SCFD1 SNRPA SPATA4 SRRT STAT3 SYNPO2 TAS2R10 THAP12 TLR9 TMEM119 TNFSF13B UBA7 VCX3A VNN2 VSNL1 ZG16 ZNF704

Column: mmc3.pdf-96-FMR1
Genes (51): AIP ANK3 ARNT ATP5MC3 C10orf120 C1orf167 C5AR1 CCHCR1 CHD3 CPNE9 CT47B1 DKKL1 DLGAP3 DMAC2L EIF4G2 FOSL1 FOXD4L5 FOXO6 GFOD2 INTS11 ITGB3 KRTAP2-3 MINDY3 NNMT NRAP R3HDML RIT2 SELENOH SLC9A5 SMCHD1 SMN1 SPINK13 SYNPO SYT11 TADA2A TAF6L TANC1 TAOK3 TMEM158 TNFSF10 TRPM7 TTC7A TXNRD1 USH1C USP33 YPEL5 ZFP91 ZNF430 ZNF580 ZNF69 ZSCAN5A

Column: mmc3.pdf-97-IER5L
Genes (51): ABCG4 ACSL3 ALG8 BSDC1 BST2 CDK10 CELF2 CHRNA10 COG7 CPSF1 CTAGE9 DHTKD1 DOK2 ELOVL4 FAM120C GABRG1 GDF11 H3C7 HAUS4 HLA-A INTS6L JCHAIN KIN LMO2 MCAT MLPH MRPS14 MSR1 NEUROD4 NSMCE3 OR2A12 OR8G1 PAIP2 PDRG1 PFDN6 PLCL2 PLIN4 POP5 PSG6 RASGRF2 RPS13 SATB1 SCNN1D SFRP5 SLC18A2 SLC43A1 SLC9A8 STX18 SUCLG2 TESPA1 XYLB

Column: mmc3.pdf-98-LYSMD3
Genes (51): AASS ABCB11 ADIPOQ ADORA2A ANKRD46 ATAD2B BAZ1A BCL7B C4orf33 CCT2 DNAJC1 DTX3 FOXP1 GABARAPL1 GARIN6 GAS6 GAS7 GPR32 ISG15 JAG2 KIT LORICRIN LYRM4 MED13L MORN2 MRO MRPL50 MSRB3 NCEH1 NDEL1 NKAPD1 OBSL1 OPN1MW2 OR4E1 PDPK1 PPP1R2 PSD3 RNF149 RPL4 SCARF2 SLAMF1 SLC35H1 SPIN3 TEN1 TGFBR3 TJP2 TMSB10 TRIP10 TUBB2A UBE2E3 YIF1B

Column: mmc3.pdf-99-ARID1A
Genes (50): AATF ABCA2 ABCB4 ABHD18 ABRAXAS2 ACADL ALDH1A2 ANKFN1 ARPC3 ASPHD2 BCAP29 CALCB CBS CCR8 CDK1 CHMP2A CXCR5 DNAJC7 EFNA3 ESD FEM1A FTO GADD45GIP1 GPD1L GRAMD1C IL6R KRT3 LDLRAD1 MEN1 MOCOS MPDU1 NCF1 NUP205 OR8J1 PABPC1L2A PAFAH1B1 PRCP RNF5 RPL23 RPL37A RRM2 SIRT2 SLC39A13 SPACA7 TMEM238 TRIP12 TXNL4B UBOX5 ZNF208 ZNF792

Column: mmc3.pdf-100-N4BP2L2
Genes (51): AKR1B1 ANKRD18A ANKRD28 APOC1 B2M BCORL1 BRINP2 BST1 C1R C8orf74 CASP12 CD300LF CFP CLMN COL1A2 COQ3 CSRNP1 DENND2A DENND3 DYNC2I2 DYNLRB2 DYRK1A ERC2 GDPD1 HPCAL1 INTS8 KAT2A KCNH2 KIF24 KRT75 LRP6 MORC3 MPZL2 NCOA7 NUDT14 NUS1 PDLIM3 PRB2 PRSS55 SCG3 SEMA5A SEMA6A SLC6A2 SNAP91 TMEM200C TRAM2 TRARG1 UPP2 ZNF280C ZNF346 ZNF714

Column: mmc3.pdf-101-C18orf25
Genes (51): ACOX3 ALOX12B ATP5F1A CBLL1 CLDN10 CSMD3 DCP1A DENND2C DLG5 DOK1 DUSP1 DUX1 EXOC3L4 FAM178B FBXO15 GATC H3-3B HPS6 KRT40 METTL21C MFAP4 MUC17 OR2AT4 OR2S2 PAN2 PAN3 PARK7 PIK3AP1 PIK3R5 PLEKHG2 PRPF18 PSG3 RAB11FIP5 REPS2 RUNX1 SCARA5 SMIM10L2B SNRPC SRD5A2 SYAP1 TCEANC2 THNSL1 TMEM151A TNFSF12 TOR1AIP1 TRIM43 TSPAN15 UBXN10 XPA ZNF33A ZNRF4

Column: mmc3.pdf-102-FAM13B
Genes (51): ACAD9 AGXT2 APOBEC3A ARHGEF1 ATG14 ATP5IF1 AURKAIP1 BACC1 BLOC1S2 CACNA1I CATSPER4 CCDC97 COMMD6 COX5B DERL1 DLST DTHD1 DUSP11 FAM234B GFER GIP HSF4 IL2RG IQCN LRRC45 MAB21L3 MAP1S MCRS1 METAP1D METRN MFSD11 MIB1 MXI1 MYL9 MYO3A NDUFB6 NHEJ1 NOP9 OR13D1 PRMT2IP RGS18 RHBDF2 SGSH SLC25A38 SLC66A1 STK35 STRN4 UNC5B VCF1 YJEFN3 YTHDF2

Column: mmc3.pdf-103-SLC2A10
Genes (51): APEX1 ATP6V0D2 BLOC1S6 BRK1 BTAF1 CA14 CALML3 CATSPERQ CDRT15L2 CRYM CT47A10 CX3CR1 DHX16 DOC2A EIF4G3 GNL2 GYG2 H2AC12 HSD17B14 KLF16 LIAS LNPK LPXN LSM3 MAGEA9B MAPKAPK2 MAPRE3 MED29 MS4A1 MT3 NDUFB9 NDUFV3 NPEPL1 OPCML OR56B1 PALM3 PRTN3 RAC1 RB1 RIOK2 SEMA4A SLC38A6 SPATA31E1 ST6GAL1 ST7 STING1 TEPSIN TPPP3 XIAP ZNF471 ZNF7

Column: mmc3.pdf-104-NIF3L1
Genes (51): ACBD6 ACOX1 ACSL5 ACVR2A ARGFX AVL9 CD46 CFAP95 COX7C CSPG5 CWC15 DBNDD2 DGKI DNAJC30 EAF2 GOLGA7 GPR15LG HMGXB4 HNRNPCL1 KDM5A LILRA5 MCM6 MOSPD1 MPPED1 MRPL57 NAP1L4 NDRG1 NDUFA1 NDUFB4 NFAM1 NONO NPPB NPR1 NUP153 PHF19 PLEKHG6 PPT1 PRR7 RFPL4AL1 RGS17 RNF151 SLC25A29 SLC35A3 SNW1 SPCS3 SPINT1 SUPT5H TIMM23B TMEM43 TUFM ZNF468

Column: mmc3.pdf-105-CADPS2
Genes (51): ADCY2 AMHR2 ANG BICRAL C1orf74 CCDC63 CDR2L CEP128 CIRBP CSNK2A3 DPEP2NB ELOA2 ELOVL5 ESPL1 FAM90A1 FOLH1 FUT3 GBGT1 INPP4B KCNB2 KCNJ5 MRGPRG NDUFS8 NFATC3 OR2L5 OR2V1 PCMT1 PHKG1 PNMA6F PTBP2 PTCD2 RBPMS REEP6 RFTN2 RNF7 SH3KBP1 SHF SLC16A4 SLC9A9 SPATS2L SPNS3 STC1 STX16 TAS2R43 TBC1D16 TGIF2 XAGE3 YPEL2 ZDHHC2 ZNF132 ZNF836

Column: mmc3.pdf-106-ZMYND15
Genes (50): AFAP1 AGO2 AMDHD2 ARSA C9 CA11 CCL22 CD300LB CDKN1B CDRT4 CEACAM16 CNPY4 COBLL1 CTDSPL DSTN DUSP23 FKBP1A FSD2 GJA4 HSD17B8 IGSF23 KLHDC1 LPIN3 LRRC4C MEX3D MTAP OGN OR5B3 PDZD9 RAB25 RAB3D REV3L RFPL4B SLA2 SLC18A1 SLC1A2 SLC2A8 SLC35G4 SLC36A1 SLC39A11 SPAG9 SSTR3 TBC1D19 TEX29 TGM2 TMEM120A TUBGCP2 VTCN1 YDJC ZBTB42

Column: mmc3.pdf-107-SOD3
Genes (51): ANKRD24 C4BPB CASP2 CCDC7 CD180 CDK5R1 CYP7A1 DAB2 DOCK11 DOK7 DOT1L DPP7 EIF1 FAM3A FILIP1L GNG3 HSP90AA1 JPT1 LRP10 LURAP1 MACC1 MIDEAS MIOS MRGPRD NAA25 NHSL3 NUDT21 OR10P1 PANO1 PDZK1 PHYKPL PIEZO1 PLBD1 PLGLB1 PPAN RABIF RACK1 RHOB SBSN SFR1 SLC28A1 SPANXN1 TLCD3A TMC7 TMEM79 TP53BP2 TRRAP VAMP7 ZNF107 ZNF74 ZUP1

Column: mmc3.pdf-108-GSDMB
Genes (51): ANP32B ARHGAP23 ARHGEF40 ATP5PD AVEN B3GNT3 BDKRB2 C1orf115 CAPN7 CATSPERE CCDC71L CHTF18 CIP2A CYBRD1 EIF4E FSTL1 FUT8 GFUS GPC2 GRID2 HBS1L HRK IL1B LILRB2 MAGI1 MAL2 MCEMP1 MFAP3L MSI1 MTHFD2 MTMR12 MTMR9 PDXP PNCK PPIAL4F PREP PRR12 RAD51B SEMA4D SLC33A1 SSH2 SUCLG1 TARS3 TBC1D14 TGFBRAP1 TIMM22 TXNDC9 UQCRQ VPS51 ZCCHC14 ZMIZ1

Column: mmc3.pdf-109-CCND1
Genes (51): ADAR AEBP2 ANKRD42 ARHGEF19 ATP2B4 ATP2C2 BAALC C1orf216 CCDC185 CDC14B CDHR5 CNOT7 COPS7A DONSON DPP10 EDF1 GRIA1 H4C1 IFT57 IL18RAP ITGA7 KATNIP MANEA NAT16 NFIC OR2F2 PGM5 PTEN RAB7A RBKS RIPK2 RLN2 SCRN3 SDCCAG8 SEMA4B STAMBP TERB2 TIGIT TIMELESS TMEM38B USP17L12 UTS2R VHL VPS37B VRK3 VWCE XRCC3 ZBTB7C ZNF22 ZNF26 ZNF709

Column: mmc3.pdf-110-AXL
Genes (51): ABL2 ADGRG4 ATP6V1B2 CD40LG CDKN2AIP CEP295NL CHIC2 CHRNA1 CLPSL1 CTSL DEFB1 EPB41L2 EPS8 ETS2 FAAP100 FAM181A FH G6PD GNPNAT1 GRK6 HACL2 HSF2 IL3RA KIR3DL1 MAGED2 MBNL3 METTL25B MOB3A MRPS35 MUSK NCAPG2 NCBP3 PCMTD2 PLEKHO1 PRKCA PRR23E PTPN12 PTPN4 PYCR2 RBM45 RP1L1 RPS28 SASH1 SERPINA1 SETDB1 SLC25A19 SLC6A1 SNRPE SPATA18 SPATA6 SRSF9

Column: mmc3.pdf-111-CATSPERG
Genes (51): AADAT ATXN7L3B C11orf86 C18orf21 CAV1 CDC26 CLP1 CLTCL1 COMMD7 CYTH2 DNMT3A DTX4 EIF2AK2 FCGR1A FGFR1 GADD45B HLX HSPB7 IL17RC ISG20L2 ITGA2 KDM4C LARGE2 LRTM1 MALRD1 MIMS2 MRPL18 MTDH MUSTN1 NFKBIB OR6B3 PAPLN PLB1 PLCXD1 PLEKHF1 PRPF40A PWWP2A RCOR3 SIRPD SLC19A3 SPINDOC TEX15 TRA2B TYRP1 UBE3A UBXN2B UNC5A VPS26A WNT5A ZBTB25 ZNF561

Column: mmc3.pdf-112-MTCH1
Genes (49): ACP3 ADAMTS10 APOBEC3G ATP7B CCDC107 CCDC66 CCL14 CDKN2D CITED2 CLN5 CLTA CNIH1 COX6A1 CRHBP CRYGN EPRS1 EVPLL FLCN GABRR1 GRB2 GRSF1 IL13RA2 IL33 ITPKC LGALS9C LRRC43 NKX6-1 OR2G3 OR4N5 PELO PI4KB POLR1E PRR14L PSMD8 PTH2 SF3B6 SIGLEC10 SKP1 SLC15A3 SLC16A2 SLC16A8 SLF2 STK4 TMCO1 TNFRSF1B TNS1 TPD52L1 TTC16 ZSCAN9

Column: mmc3.pdf-113-NDUFB11
Genes (50): AKT2 ARRB1 BRD8 C11orf16 CD44 CIROZ DAGLB DCLRE1C DOP1B EBLN2 EIF4H FAM156A FAM171A1 FGD6 FZD3 GLYAT H1-5 IDI1 ITGBL1 KLHL41 KRT6A KRTAP5-8 MED1 MIF4GD MRTFB MYL6B NDUFB5 NEMF NR2C1 NRBF2 PITPNM1 PPP2R2B RAB2A RC3H1 RHCG SCYL2 SFT2D2 SKIC8 SLC8B1 TACR1 TAL1 TCF23 TMEM121B TRPM6 TTC24 VASH1 ZNF18 ZNF532 ZNF668 ZNF775

Column: mmc3.pdf-114-CTBP2
Genes (51): ADAM11 ASB1 CD14 CD38 CD5L CDC37 CEP83 CIMAP3 CLDND1 CNOT6 CPSF3 CSTF2 DCHS1 DDTL DNALI1 FGL2 FLOT2 FLT3LG GJB1 GJC1 HGFAC IKZF3 LILRA6 LIMCH1 MACROH2A2 MMP21 MRGPRX1 OR5M9 PCK2 PDE7A POLR2J2 PRKCG PTPRE RAB34 S100G SACK1F SAFB2 SCN8A SLC66A2 SLITRK3 SOWAHB STAB1 TREM2 TUSC2 UBE2NL UBTFL1 USP43 WASHC4 ZNF384 ZNF48 ZNF703

Column: mmc3.pdf-115-MBOAT7
Genes (51): ATG4D C6orf136 CEP350 CHD5 COMT DAP DDX10 DDX41 DTX2 DYRK2 EPB41L1 EPB41L4A FASTKD1 GHRHR HAS1 HMGN1 KCTD12 KLC4 LCE2D LRRC20 MILR1 MTCL2 MYH13 NLRP13 NLRP4 NNT NRM NSMCE4A PARD3 PEAR1 PSMB9 RBM43 RHOU RSF1 SAC3D1 SCEL SDS SH3TC1 SLC27A1 SLC5A3 SMKR1 SNX1 SPTBN1 SWI5 SYT16 SZT2 TELO2 THADA TRMT2A TTC38 ZNF706

Column: mmc3.pdf-116-NUCB1
Genes (50): ACP2 ARHGAP1 ARHGEF11 BORCS8 C1GALT1 CRLS1 CYP11A1 DCX DENND11 DISP1 DNAJB2 DNAJC18 DPT ENTREP1 GCNT4 HMHB1 HTR2C IL5 INA KRIT1 KRT5 LCOR LIX1 NECTIN1 NOC2L NOSIP NRP1 OAF OR14C36 OR52E1 PANK3 PCIF1 PDE8A PKD1 PKD2 RAD21 RFK RPN1 RSPH10B2 SBF2 SCIN SCPEP1 SETD1A SMIM26 SPCS2 ST6GALNAC4 TMEM129 TMEM170B VPS11 ZNF66

Column: mmc3.pdf-117-EIF1B
Genes (50): AADAC ALG14 ARMC3 C1orf141 C6orf47 CA8 CEP85L CFAP157 CLBA1 CPNE8 CYSLTR1 DAND5 DIRAS2 HSPA2 IGFBP5 LTO1 MEF2C MINPP1 MIS18BP1 MORC2 MPZL1 NBAS NDFIP1 NEURL2 NFAT5 NIM1K NKAIN3 OR4D6 OR5H14 PCNX1 PDGFA PLA2G2F PPP2CB PRF1 PRKAB1 PUM1 RABGGTB RPL26L1 RPP21 SNX10 SPDYE11 SUMO2 TIMM21 TMEM230 TPRG1 TSPAN8 ZC3HC1 ZNF524 ZNF79 ZNF791

Column: mmc3.pdf-118-SLC39A7
Genes (51): AGAP2 AKR1D1 ATL3 CACUL1 CLDN34 COX17 CRACDL CYP39A1 CYP3A7 DNAJA1 DNMT3B ECT2 EHD1 ERAP1 FBN1 GNAI2 GNG5 HSPA14 IFNA5 ITPRIPL2 LARP7 MLH3 MLLT11 MYBL2 NMT2 NMUR2 NOTCH2NLA OBP2B OR13C3 PALM2AKAP2 PDE4DIP PIN1 PRR3 PSME3IP1 PTGDR RHOH RPS10 SAXO2 SEPTIN6 SIRAL1 SLC38A8 SLFNL1 SYTL4 TAF8 TM4SF20 TMEM271 TMPRSS7 WASHC2A WFDC1 ZCCHC7 ZNF12

Column: mmc3.pdf-119-PRTG
Genes (51): ABCG5 AEBP1 ATP13A2 BHMT2 CAP1 CHCHD3 CHP1 CNTN2 DARS1 EMC1 FAM163B FZD4 GATB GPD1 GPR83 GTPBP2 HDIP1 HS1BP3 LARGE1 LRP4 MPC2 MRPL2 MTCP1 MUC8 OR5J2 P2RX2 PIGA PIK3C2G PSMD6 RAB36 RERG RPA2 RPL21 RPL30 SGSM1 SHMT1 SNX19 SPAG11A SPAG5 SQSTM1 STARD3 TEX52 TMEM205 TMEM278 TMEM69 TMX2 USP30 VPS4B WDR45B YIPF5 ZC3H4

Column: mmc3.pdf-120-MOGS
Genes (51): APIP ATG7 BBX BCKDK CARHSP1 CCL21 CD226 CFAP410 CLIP1 CLU COG4 COP1 CTDNEP1 DUSP26 E2F2 EIF2B5 EIF3E EIF5A ERAP2 EXT2 FAM20C FBXO6 GABPA GOLGA6L6 GSTP1 H2AB1 HLA-DRA IL1RAPL2 KMT5A LTB LYN MATCAP2 MCCC1 MS4A4A MYOM3 MYRF NDOR1 NFE2L2 OR2T1 PNMA5 PSEN1 RDH5 RPL35A SCGN SLC39A3 TFDP1 TNR TRAF7 ZBTB7A ZFYVE27 ZNHIT6

Column: mmc3.pdf-121-XXYLT1
Genes (51): ADH4 AGRN ARID3A ATG9A BASP1 CDC37L1 CLEC4E CLEC4M CRYBG3 CTNNA1 DOCK5 EEF1E1 EXD2 KIFC2 LAMC2 MEIS1 NCBP2 NMNAT3 NOP58 NPLOC4 NUDT17 OR2A5 OR2T34 PER1 PHF23 PITRM1 PIWIL4 PRDM1 PSME2 QTRT2 RAD23A RNASE10 SCHIP1 SEH1L SGK3 SPINK4 SRGN STK16 TBC1D10C TENT5A TNFAIP2 TNFRSF19 TOB2 TOMM7 TP53 TWF2 UBR7 WDPCP WDR5 WDR93 ZNF287

Column: mmc3.pdf-122-LILRA3
Genes (51): ACHE ARMH4 ATP6V0A4 BIRC3 CHERP CRIPTO DNAJB9 EBAG9 EPS8L1 ETDB FN3K GALNT5 GATA2 GPKOW GPNMB HPF1 HVCN1 IRAK1 LGALS3BP LNPEP MGAT3 MGAT4B MON1A MYO1E NOP53 NUBP2 NUP54 PCBD2 PDS5A PKIB PLD3 PLPP5 PPM1N PSMD12 RAPGEFL1 RASD2 RELL2 RMND5A RORA RPS27L RTL1 SF3B2 SLC35D2 SLC45A4 SS18L1 ST3GAL6 TYMS VCL YIPF4 ZNF585B ZNF81

Column: mmc3.pdf-123-CIR1
Genes (51): ADGRF5 AKR1C3 ANGEL2 ARHGAP18 ARMC6 ASDURF BRD3 BTN3A3 CNTFR CPSF6 DAOA DGKB FBH1 FBXL4 FGFR4 FKBP2 FNBP1 FOXK2 GPR27 HES4 IL17F ITPA KAT6A KIAA1217 KLRG1 KNL1 LRBA MAP6D1 MZB1 NPY OR4C5 PCF11 PIP4P2 PLEKHH3 PLK4 RUVBL1 SCO1 SDC4 SEMA6D SLAIN1 SNORC STRN3 TRIM35 TSPYL1 TUBA4A UMOD UQCC5 XPNPEP2 ZGPAT ZNF282 ZSCAN26

Column: mmc3.pdf-124-TRIM74
Genes (51): ABCA6 AGPAT4 BABAM2 CLIC4 COL4A3 CTSC CYP27A1 DAGLA DHCR7 ENDOV ENO2 FAM184A FASN GJB4 GLE1 GOSR1 GSTA4 HAVCR2 IBSP INPP5D IREB2 ITGA9 NCKAP1 NR5A1 NTSR1 PAXIP1 PDCD4 POR PPP2R3B PRRX1 PSORS1C1 PTGES3L PTP4A2 QKI RAB8A RBM34 RFPL4A RIMBP3B RNF126 RNF180 RPS27 SAP18 SEPTIN9 SYT1 TATDN2 TGFBR2 TMEM161A TMIGD3 WDR90 ZNF146 ZNF385A

Column: mmc3.pdf-125-ATP10D
Genes (51): ADGRD1 ANKDD1A ANTXR2 AP2B1 ARL3 BMI1 BTNL9 CDC42 CDS1 CRTC1 CXCL16 CYB5R3 DTD1 EIF3J ERBB4 FOXD3 GUCY1B1 HPS1 JMJD4 LY6K MADD MED13 MED31 NANP NIBAN2 NRG4 NSRP1 OR51M1 PDCD6 PHLDB3 PKLR PRKRA RCBTB1 RPS7 RYK SAPCD1 SLC22A25 SLC25A15 SOX13 SRSF8 TPI1 TXNDC16 UBXN1 USP21 VKORC1L1 VRK2 VWA5B2 WAPL WASHC1 ZNF121 ZP4

Column: mmc3.pdf-126-TTLL1
Genes (50): ABCD3 ACTR1A AGA ATOX1 BRMS1 BSG CIMAP1C CKAP4 CLDN11 CYP4F2 DEAF1 EFTUD2 EIF3K FABP4 FEV FOXJ2 HDAC3 HOXA4 HTRA2 IMMP1L INPP5A INPP5F KRT17 LEUTX LRRC14 MAGEB17 MCHR2 MYO1D MYOC OR52J3 PLEKHG3 PNLIPRP2 RHOQ SART3 SEMA4C SMG8 SRL STIM2 STX5 TAAR6 TGFB1I1 TOPORS TRIM23 UBE2Q2 UBTF XKR6 ZNF117 ZNF426 ZNF609 ZNF77

Column: mmc3.pdf-127-MCRIP2
Genes (50): AARS1 ADAMTS3 AGBL3 APTX ATAD1 BAIAP2 C20orf202 CABP1 COQ2 CST3 ERP44 EXT1 GPBAR1 HSDL1 IFNA13 ING2 ITFG1 JUNB KRABD3 LIMS3 MACF1 MCL1 MRAP2 MSANTD3 NETO2 NOC3L NPC2 OR4K1 PCGF6 PDGFC PLA2G1B POLB POLR3K PSTPIP1 RBM23 RPN2 SF1 SFXN4 SLC12A5 SLC17A2 SLC25A1 SLCO4C1 SOX9 STK24 TEX26 TIMM10B TIMM17B TNFAIP8 TOMM40 UNC119

Column: mmc3.pdf-128-TM4SF4
Genes (51): AFG3L2 ALKAL2 ANKRD34A ARSD BLK BMF C1orf198 CALM1 CHCHD5 DCTN2 DNAH12 EFHD1 EHD4 FAM167A GCNT1 GSTT4 HEMK2 HTATIP2 IGFBP6 KCNE1 KIF26A KLF17 KRTAP12-4 LATS2 LMOD3 LYVE1 METTL6 MYO1G NEK7 NFE2L3 NLRP7 OR2A4 OR2H2 OR6C70 OSBPL8 PHEX PJA1 PLAAT4 PLEK PTK2 RFXAP RNF152 SETD1B SLC35F2 SLC37A2 SLC4A10 SNAPC1 SUGCT TRIB1 ZDHHC18 ZNF777

Column: mmc3.pdf-129-PTRH1
Genes (51): A1CF ACAT1 ACOT11 ACTL9 ARHGAP5 ARX ATP5F1B BCL10 BICDL1 CCL2 CHRM3 COA8 CYP2D7 DCANP1 DEPDC4 DICER1 EHF ERCC3 FBXW7 FOXN1 G0S2 GRN HSPA8 IL17RB IMPA2 KIF3B KXD1 LPAR5 LPAR6 MMP19 MRPL13 N4BP3 NBR1 NLGN2 NUDT4B PIK3R4 PLTP POMK PTGDS RAB6A SCN3B SNRPN SORL1 TTC34 UIMC1 USP17L15 USP6 WAS ZHX2 ZNF212 ZNF586

Column: mmc3.pdf-130-H2BC8
Genes (50): ADGRA1 AHDC1 ARL6IP6 CAPG CAPRIN2 CCDC12 CCL3L3 CCNI CFAP20 CHCHD10 CREBBP CYB5R1 DHX35 FDX2 GNAZ H3C11 KLRF2 KMT2C LILRB5 LY86 LY96 MAML2 MOSPD2 MSH6 NECTIN3 OR9A2 PLA2G7 PPP3CB PWWP2B RAB40C RBBP9 RBM6 RGS7BP RREB1 S100A6 SERGEF SLC26A6 SMPDL3B SNCAIP SNU13 SPDYE16 TAS2R1 THRAP3 TK1 TMEM50A TPGS1 TRAM1 WDR18 ZBTB38 ZFTA

Column: mmc3.pdf-131-CACNA2D4
Genes (51): ACOXL ACTR1B ADAM19 CAPZB CASP8 CBLC CCDC137 CCDC149 CD200R1L CDC25C CWC25 CXCL17 CXCR1 DNAI4 DOK4 DYNLRB1 ENTPD6 EPHX2 GBX2 GPATCH1 H2AX H4C9 HSD17B2 IMPACT IQCB1 KLK2 LPCAT1 LRRIQ3 MINDY2 MOB1A MPP2 NBPF14 NSL1 OARD1 OLFML2A ORAI2 PIAS1 PIP5K1A PTTG1 SH3BGRL SHANK3 SHH SLC38A2 SOCS4 SRPK1 ST7L TM9SF1 TUBA3C ZDHHC14 ZFAND2B ZNF623

Column: mmc3.pdf-132-THSD7A
Genes (50): ABCE1 AEN BAGE5 C7 CA5A CD58 CXorf51A DAB1 DIAPH2 ERC1 EZH1 FAM3C FOXD1 FOXS1 FRMD3 GLT1D1 GPX6 GRM4 HS6ST2 HYKK ICAM3 IDS IRAG2 KIF21B MRPS28 MYSM1 NAA60 OR10H2 OR11H6 OR4B1 OTOG P2RX1 PARP8 POU2F2 PRPS2 PRSS57 RHPN2 RLIM RPLP2 RUFY3 SLAMF7 SLC60A2 SMAD1 SPPL3 STK38 STX8 TLR7 TTC39C ZMAT3 ZMYM6

Column: mmc3.pdf-133-CEACAM20
Genes (51): ACSM2B C8G CADM1 CDC16 CDH4 CLIC3 CRTC3 CXCL2 DBN1 DDX23 DMTN DRAM2 ELL2 FANCI FMN2 GFI1 GPR84 GPX4 HOMER1 KIAA0753 LDHAL6A LYNX1 MAP3K2 MAPK6 MISP3 MROH1 NLRP3 NPIPB2 NR2C2 NUDT9 OR4K13 PDZD11 PEBP1 PGM2 PLA2G5 PLAC8 RABL2B RGS2 RMI2 RXRB SDK1 SNX20 SUSD2 TDP2 TIMP2 TMEM204 TMEM41B TMLHE TTC36 WDR3 ZKSCAN8

Column: mmc3.pdf-134-TRNAU1AP
Genes (51): ADSL ANKS1A ARHGEF10L ARMC12 CAST CCDC77 CDK17 CFAP276 CLEC14A CMC1 COL5A2 CYP2D6 DCTN4 EHBP1L1 ENTPD5 FYB2 GLP2R H2AC8 HEPACAM IRAK3 ITGB3BP KRT73 KRTAP10-9 KRTAP5-7 MAP1LC3B2 MED25 MGLL MID1IP1 MITF MT1M MTRF1 PAX6 PDE3A PNRC2 POLR3A PPDPFL PPP1R10 PRPF31 RALGAPA1 RRP1 RUSF1 SLC13A5 SLC31A2 SRSF7 STK25 TRIB2 TROAP WTAP ZMYM1 ZNF587B ZSWIM8

Column: mmc3.pdf-135-NEXN
Genes (50): ADCYAP1R1 ALG1L2 AMFR ANO1 ANO6 BTBD19 BTBD6 CFAP251 COX14 CPNE5 CYFIP2 DDX25 DNAJC13 ENHO ERMARD FEM1B FOXK1 GGTLC2 GRPR GRWD1 GSR HELZ HMGB1 KLRB1 LILRB3 MDFI MFN2 NMB NMT1 NOX3 NUP210 PANK1 PLCB4 PLEKHA4 PPFIA4 PPP4R3C PRPF6 PTBP1 PTPN21 RANBP2 RIPK4 SNX3 SPMIP2 TAF9 TGM7 TLR8 TMEM169 TNFSF14 TPBGL TRANK1

Column: mmc3.pdf-136-NUDCD3
Genes (51): ABHD2 ARL17B ATP5F1D BLTP3A BTN3A2 CCDC91 CD4 CDX4 CGN DCLK1 DNAJC24 DPYS EFNA2 FAM219B GPN2 HOXC10 IFT46 KANK3 MAU2 MRPL53 NEMP1 OR13C4 OR1E1 OR6K6 PBX2 PDCD1 PLEKHO2 POLR2L PRR9 PSMB2 PSMG4 RAB11FIP1 RBM48 RNF216 SERPINA3 SERPINA7 SGPP1 SH3BP2 SIAH2 SLC50A1 SRPRB SYN2 TBC1D4 TCIRG1 TEKT3 TFE3 TMEFF1 TRPV2 UBE4A VKORC1 YKT6

Column: mmc3.pdf-137-PRADC1
Genes (50): ADNP2 AK8 ALDH9A1 ANAPC7 ATP1A3 ATP5F1E BOD1L1 BRF2 C20orf144 CD79B CDH6 CHORDC1 CHST1 CNPY2 CRYL1 CTSK CUL5 CXCL13 DACT2 DECR1 DOCK10 EPS8L2 FAM111B FMR1NB GPHA2 HCN2 HMGA1 IL23A KDM6A MCAM MLXIPL NFKBIA OR9G9 PDCD6IP PFKP PRR14 RAG1 RELCH RNASEL SFTPC SKA2 TAAR5 TEFM TNFRSF4 TSPAN31 UBXN4 UNC13D UQCC2 ZDHHC16 ZNF362

Column: mmc3.pdf-138-GRIN2C
Genes (51): ADAM10 ADM2 AGXT ANO9 CAMSAP1 CDC123 CTCF CYB5B DEFB136 DRC4 ETV5 FAM81B FLRT2 GAB2 GABRR2 GNG12 H2AC6 HCK IGSF6 INSYN2B IZUMO1R KCTD7 MAF MFSD2A NAA35 NME1 NUMBL OR11H1 PHACTR1 PHF12 PKHD1 PRR5 R3HDM2 RAB5B RCN2 RMDN2 RRAS SHLD1 SLC35A4 SNRNP48 SOCS3 SPPL2C TAF4 TMEM147 TNC TP53INP2 TRAK2 TRAT1 VENTX ZFP36L2 ZNF776

Column: mmc3.pdf-139-ZNF551
Genes (50): ANAPC16 AP1B1 ARID5A ATP1B3 ATRN CDH3 COX4I1 CSTF3 CTSV CXCR3 DIRAS3 ELP5 ENO3 FBXL2 FBXO47 FOXO3 GCHFR GRIN2D HNRNPD JADE1 LYRM2 MAP2K6 MAP3K11 MAP9 MRPL27 MUC3A NSD1 OCA2 OR5W2 PHGDH PLA1A POU4F3 PRR22 RELL1 RFNG SELENOT SERINC5 SP140 TECPR1 TEX30 TMEM9 TSPAN4 TTC3 URM1 VDAC2 WBP1 WDR35 YWHAE ZER1 ZNF878

Column: mmc3.pdf-140-RBSN
Genes (50): AKAP14 ANKRD13A CNOT2 DTX3L EMP2 FAM133A FGD2 FOXH1 FOXRED1 GP1BA GPX7 GTSF1L H3C12 IARS1 IGFBP1 ISCA2 LST1 MAGEB18 MAP3K13 METTL21A MPHOSPH8 MSL3 MTMR7 MTURN NAP1L5 NFX1 NHERF1 NR5A2 NUMA1 OR1S1 OR52E6 OR52M1 OR7A10 PAGE5 PDIA3 PPP2R2A RALGPS2 RNF225 RPS9 SCAF1 SEC14L5 SIL1 SLC16A11 SPACA4 SPRN SULT1C3 TFAP2A VPS35 WDR13 ZNRD2

Column: mmc3.pdf-141-GCN1
Genes (51): ADAMTS18 ADIPOR2 AKAP9 AREL1 BCAS4 BMP1 BRI3 CBY1 CDKN1C CFL2 CHTOP CYB561A3 DCDC1 EID3 FAM168B FLYWCH2 GBP5 GLIPR1L1 GNS GSTM2 HS6ST1 LRRC18 LRWD1 MCEE MS4A5 NOP14 NWD2 OGFOD3 OPRM1 OR1S2 OR2AP1 OR4A16 OR8S1 OXT PFN1 PHKB PLA2G12A PLEKHJ1 PLN PNRC1 POLR2K RNF44 SAMD12 SHROOM3 SIMC1 SLCO1B1 SPTY2D1 TDRD10 TMED7 UGDH YBX1
